Paper: PMC6136836
Gene lists read by software from the paper's tables and supplementary files (Rummagene). Names were converted to human gene symbols, whatever the organism studied; row order is not kept.

Column: v1.xml-Table_1-Nearest_Gene_s
Genes (45): UBE4B, GTF2I, RPS2, KDM1B, GNB4, COG5, REEP3, SPATS2L, DGKB, GJA5, PKP2, BEST3, LRMDA, MYOCD, CDKN1A, NUCKS1, CASQ2, CREB5, KCNH2, ZNF462, SMAD7, PSMB7, ARHGAP10, IGF1R, SLC9B1, AKAP6, NACA, NAV2, PHLDB2, USP3, PTK2, UST, C1orf185, CAMK2D, CASZ1, TUBA8, LRIG1, WDR1, SSPN, MYH7, ATXN1, KIF3C, MAPT, ARMH3, DNAH10
